Paper: PMC4581750
Source: Rummagene, which extracts columns of genes from supplementary tables. Genes are given as human symbols even where the study used another organism, and not in the table's order.

Column: mmr-12-04-4829.nxml--Pre-summation
Caption: pre-summation, there were 189 DEGs in common, with the most significant gene listed in **Table I**  Differentially expressed genes pre- and post-summationlogFCMYH11ITGA6STAT1GPR116RBPMSCSPG4SLC1A1TEKITGA3PDLIM5SEPP1ADH1BCLUPDE1AAKR1C332805_atID1CTSKPTGDSFGF7
Genes (15): NREP CSPG4 AKR1C3 ADH1B GPNMB SELENOP FGF7 KRT19 MYH11 GEM ADGRF5 PDE1A DMD ALDH1A3 CLU

Column: mmr-12-04-4829.nxml--Unnamed_4
Genes (19): ITGA6 CTSK RBPMS ADGRF5 PDE1A SELENOP FGF7 PTGDS ID1 CSPG4 STAT1 ITGA3 SLC1A1 CLU TEK PDLIM5 AKR1C3 MYH11 ADH1B
